Paper: PMC9581054 (part 2 of 4)
Source: Rummagene, which extracts columns of genes from supplementary tables. Genes are given as human symbols even where the study used another organism, and not in the table's order.

Column: Table4.XLSX-F_Lit-SI_pathMt_DisCen_ddG-GeneSymbol; Table4.XLSX-F_Lit-SI_pathMt_DisCen_ddG-HGNC_ID; Table4.XLSX-H_Lit-SI_pathMt_RSA_ddG-GeneSymbol; Table4.XLSX-H_Lit-SI_pathMt_RSA_ddG-HGNC_ID
Caption: Click here for additional data file
Genes (280): MID1, SULT2B1, STIM1, CSNK2A1, EGFR, POLR1C, PCSK9, MLH1, PSMB8, SCNN1B, MAP2K1, AGT, HRAS, NRAS, RAF1, MCCC1, ORC4, ACTN4, TNFRSF1A, DHH, PRPF3, CRYAA, KRT16, ZAP70, EFEMP2, POLE, INSR, HSPB8, PAFAH1B1, BCKDHB, KCNJ2, UQCRC2, FZD4, ASPA, RBCK1, HBA2, FOXP1, ACTN1, PCCB, FGFR2, PEX1, MAT1A, MIP, SKI, ITGA2B, RAD21, PMS2, TPM1, GAN, KRT5, RNASEH2B, SHH, FGA, DES, CTBP1, TNNI3, KRT25, KLHL7, GP9, DDX3X, COL4A1, FUS, ABCD1, FBP1, SNAP29, ATP8B1, CRYBB2, NSMCE3, FGFR1, PDHA1, PIK3R2, MEF2C, DKC1, LMNA, RPGR, GABBR2, KRT6A, F7, TIA1, ATP7B, FYCO1, STAMBP, NOTCH1, XRCC2, TBL1XR1, HBD, PPP1CB, HBB, PSEN1, HSPB1, RAD51, NDUFS2, ACTN2, TINF2, ITGB2, TUBA1A, C1R, PKD1, MSH6, RET, POLG, RAB7A, RAB27A, UQCRQ, PRPS1, SDHB, PYGM, DNAAF11, KITLG, MAPK1, PDGFB, OCRL, SEC23B, BBS5, PCCA, SMN1, SEPTIN9, IFNGR1, BARD1, HJV, EZH2, DNAJB6, LDLR, MCCC2, BCKDHA, GJA8, NAA10, PAX6, TUBB2A, GH1, PIK3CD, STAT1, CSF1R, MAFB, ACTB, MEN1, GJB2, SOD1, MFN2, ITGB4, FLNA, NPC1, BMPR1A, LRRK2, TP63, SMC1A, CHD4, MAX, CDK13, KRT17, TGFBR1, FLCN, B2M, MTM1, PAX3, TRIM32, VCP, NLRP3, NUBPL, VRK1, ABL1, TGFBR2, NTRK1, PEX6, SMAD4, UBE2A, HPRT1, AP4M1, TNNT2, CCND2, ETFA, GMPPB, PIK3CA, KRT14, EMD, STAT3, EIF2B2, RAC2, NCF1, SMARCA4, IKBKB, IL2RG, KRIT1, KRT6B, RIT1, MKKS, KCNA1, STK11, MSH2, GNB1, TUBB, DIABLO, PRKRA, ERCC2, XRCC4, EIF2B5, NPHP3, MAF, IKZF1, GJB1, HBG2, TARDBP, MEFV, SERPINC1, NDUFS3, CBL, KRT1, IRF6, TBX6, FOXP3, KIT, CNNM2, ACTG1, BTK, HBA1, NUP107, MAP2K2, PRKCG, RERE, EXOSC3, SOS1, FOXC1, SIX1, TP53, NDP, GFAP, DNM2, VHL, PRKAG2, NEFL, BBS1, PPP2CA, MSN, NDUFA2, NR0B1, BAG3, TPM3, MTOR, SHOC2, SMC3, PRKAR1A, APC, NR5A1, PRKN, FBLN5, FGF23, SMARCB1, NDUFS7, RPS6KA3, VAPB, BRCA1, BRAF, PIK3R1, CDKN1C, NDUFV1, SMARCAL1, STXBP2, BBS7, DCTN1, APP, LEMD3, TUBB3, EXOSC9, TWIST2, FGFR3, EFTUD2, HEXA, SPTLC1, CDC42, RB1, GNAI3, TPM2, F2, HEXB, PPP2R1A, RRAS2, PPP2R5D, IGF1R, TTR, WAS

Column: Table1.XLSX-A_Y2H-SI_PPI_interfaces-Ensembl_1
Caption: Click here for additional data file
Genes (892): ZKSCAN4, KRT34, ASPA, U2AF2, EXOSC5, MSC, RNF7, KLHL2, PSMD11, SNRPB, CDKN2D, BAIAP2L1, ARPC5L, ID1, PFKFB4, CRYBA1, SMAD9, VDR, MID1, KRT32, HAND1, ARCN1, TRAF1, STN1, SNX1, TRAPPC6A, NAA15, RBX1, SH3D19, UBE2D2, RAB3B, PITX1, ASB9, PIK3R3, PRPSAP2, NPM2, ZNF143, KRT24, RUNX3, ISL1, CAMK2B, VCP, RASSF1, WWTR1, RHOA, PFDN2, IKZF3, PRIM2, CLK2, PPP1R16B, ID3, TCF3, SEPTIN12, EEF1B2, SSBP4, CCND2, BMAL1, MEIS2, FGD2, ZFP1, SORBS3, MRGBP, SH3RF1, LAMTOR5, NEUROG3, SUV39H1, E2F6, BCL2A1, MACROH2A2, KRR1, LSM6, HNRNPH1, ZSCAN29, EIF4E, NUP54, POGZ, KRT20, ARIH2, ESRRB, PACRG, EIF2B4, SEC23B, H3-5, FFAR2, S100A1, HOOK1, ZNF57, PAK4, KRT35, SH3GLB1, KRT39, RABEP1, KCTD1, MAPRE1, KRT6B, SNX32, PRKAR2B, LDB1, ATG4B, LRRC40, HEBP2, ZSCAN18, KRT33B, ABI3, STAU1, PRTFDC1, KRT71, PMF1, NGLY1, SEPTIN2, EPC1, TP53BP2, ZBTB49, WDR20, LHX8, MID2, MRPL11, ZSCAN22, RAB19, S100A16, PSMC2, CREB1, TXN, MAPK3, YAF2, POLE4, SAT1, PLAGL2, ZNF174, PRKAG3, PSME1, LAMTOR3, SH3YL1, RAB14, TRIM62, TRAPPC5, IGBP1, ZSCAN1, KRT76, RAB1B, IMPDH1, HUS1, FARSB, DES, LMO1, RAC2, TNNT1, SNRPG, TSG101, AIMP2, STX10, HBQ1, ACTB, RPA2, KRT38, KRT26, EIF3L, ZNF213, MOB2, LHX2, UBQLN2, METTL1, SF3B2, SRSF9, PCNA, ASF1A, VPS25, KRT73, ASH2L, HSPA2, PSMC1, GEMIN7, DFFA, BFSP2, DDX39A, RNF4, TFDP2, SMAD1, ZNF524, PSMA2, UBE2D1, BTG2, FIGLA, MICALL2, PGRMC1, ZKSCAN8, TRIB3, RBSN, HBA2, CARD10, GTF2A2, METTL5, PRDM14, DSTN, PSMA3, MEOX1, CRYBB3, GSTA4, SGTA, PYGL, TRAPPC3, ZNF202, TBX19, PPP2R5B, ZNF250, CBFB, RBBP4, VIM, MAT1A, RPS27A, NUP50, TSNAX, BAD, NR5A1, MACROH2A1, UNC119, TCF4, UBE2D3, SNRPF, EYA2, RING1, SNAP23, HOXC5, RHOQ, HOXC8, MBD3, DEF6, PCGF5, RPRD1B, RHOJ, RAB3D, CRMP1, DRC9, PDCD4, BAK1, BECN1, ZNF581, EPAS1, RAB3A, USP18, ZNF48, FNTA, KHDRBS2, GEMIN2, CUL3, CEBPG, LMO2, PCYT1B, BTBD3, RNF126, PSMC4, TRA2A, ZNF660, GJB2, ZBTB47, WASL, ZNF426, CBX5, DLD, SCML1, LDHB, AQP6, SLC7A8, CAMK2A, SMARCB1, ZNF496, LSM3, ZNF76, KLRC1, HYCC2, CCND3, SRSF7, POP7, ZNF526, UBE2W, SMAP2, AZIN2, KRT14, RFC3, CHFR, ARL2BP, ZNF410, WASF3, HBM, ZBTB6, NAP1L2, ZIC1, STX7, NXT2, SCML2, KARS1, CKS1B, GPSM2, GET3, PRKAB2, ZBTB17, KRT4, SYTL4, PEX3, GTF2H1, AQP9, ZNF114, BCL2L2, HOXA1, RAB27B, BRIX1, KRT75, PNO1, ATG101, ZSCAN9, ZNF438, PFDN5, NUBP2, ZNF343, ZNF394, KRT25, STX16, DPYSL3, OVOL2, SNX4, CDC16, ZBTB43, SIM1, MIF4GD, ZNF710, CHMP4B, RARA, ZBTB24, YY1, PRMT8, BMI1, ZBTB16, ZBTB7B, STAM2, S100A3, SNRPD2, FBXL20, PSMD9, PCGF3, DENR, ZNF587, UBQLN1, ZNF774, ISL2, LHX9, PRKACB, PGGT1B, EIF4E2, PPP3CC, HYCC1, ARL3, RUVBL1, UBC, CDKN1A, RAD51D, MAPK1, PCGF6, LHX3, RNMT, ZSCAN21, PNRC2, MAP1LC3B, CYTH4, ATP6V1D, ZNF668, VTI1B, HSPA8, PPP1R7, S100A13, PARD6B, POU6F2, SORT1, KRT37, OSGEP, OPRM1, KRT15, RAB1A, ATG4A, LMO3, TOB2, CTPS2, RNF2, ZNF317, GABPB2, LSM7, POLE3, CHMP3, ZNF276, DDX6, ATP6V1G1, IL16, ACOT7, CKS2, SLC7A11, ZBTB25, EIF4A3, PPP3CA, LHX6, SH3BP5L, VAMP4, KRT3, PRPH, CPSF6, ZNF449, TRIM2, NFYC, VAMP3, KPNA6, TRIM21, PSMA4, RARB, ARAF, KCNA1, HBG2, HOMER3, PDZD11, HNRNPC, LNX1, HOXB5, KRT77, CLK1, RFC5, KRT13, TRIM3, ZNF24, KRT27, RBM3, EIF3M, RABGGTA, SERGEF, PTP4A1, ATF4, XPO7, GTF2E1, BCL2L10, FUBP1, CDK6, TERB2, ACTN2, KRT79, NKX2-5, ZNF444, TBX22, FOSL2, ZNF620, LSM1, COPS4, VAV3, ZNF286A, ZNF446, PAFAH1B3, POLR2J, SUMO1, MSX2, ACTN1, MAP2K5, PTK6, NFKBID, KRT5, NXT1, CYTH1, GABARAPL2, RBPMS, RAB27A, CDC23, BCL2L11, SEC23A, TAF6L, BYSL, ILK, TRADD, TEAD3, KRT80, BACH2, UCHL5, SKP1, GABPB1, IK, TINF2, KRT82, UBE2K, ZBTB32, PRDM6, ATG5, ZNF837, RBBP5, SEPTIN3, BIRC2, KRT40, CLEC2D, XRCC4, SMAD4, PSMC6, SSBP3, HBZ, UBA3, PHC1, NEUROD1, RARS1, PPP2R1A, NDUFB2, SNAP29, KCTD10, RXRG, SOX10, MCM2, SCAND1, HOXA5, CHRAC1, S100A7A, KRT36, IFIT3, ZNF639, HNRNPCL1, PPP1CA, HSPB8, SKA1, CNNM1, GABARAPL1, COPS3, PRKAA2, ASGR2, ZXDC, AKR7A2, ZBTB18, ZSCAN12, BMAL2, STX1B, ZNF263, EYA1, RPP30, PBX4, DDX17, KEAP1, TXK, TNNT2, PPP1R13B, ASCL4, NDUFA5, KRT86, GLRX3, GSTM3, KRT1, PSMD7, ESRRA, KRT6C, ELOB, KATNAL1, S100B, AP1B1, PRPS2, EOMES, PEF1, NR0B2, BAG6, TAX1BP1, XRCC5, GJA8, NUFIP1, CAMK2D, AFF4, CSNK2A2, TARS2, RIT2, ZNF764, PPP1R2C, DBF4, GRAP2, ASCL3, RIT1, ZSCAN30, RPP25L, TBX15, KCNN1, PFKFB1, PFDN4, GNAI3, ASB15, FOSB, DDX56, PSEN1, PACSIN1, NR2C1, MAP1LC3A, FBP2, ZNF572, ZNF792, PPP1R3B, RHOV, LMO4, UBTD1, UBE2J2, GSTA5, BANF2, ZNF417, RNF144A, RPS6KA2, KDM1A, TEAD4, DVL3, JUNB, PRKAR1A, PDE6D, TSPYL2, ZNF264, STXBP1, IKZF1, STAM, KRT83, CCT4, PSMD4, NR1H3, PPARGC1A, BCL6, TNFAIP1, SH2D4A, H2BC15, ZNF829, UBE2E3, PATZ1, CRTC1, VPS35, OAZ3, KRT72, ZNF275, GRB2, TARS1, RAB25, BNIP3L, CKM, CDKN1B, MAPRE3, RASAL3, GINS2, PSPC1, SENP1, MAX, CIRBP, DHRSX, NR0B1, BATF, CRYAA, CALCOCO1, SNW1, DYNC1I2, LPXN, PCGF1, SULT2B1, NEUROD4, TNPO2, ZNF20, MAD2L1BP, OTUB1, H2BC13, HOXC9, COPS2, UBL4B, NR1H2, PSMB1, MAGOH, ZNF648, SPC25, PIK3R1, EED, KRT31, ABLIM1, SRSF10, LMX1B, RNF125, NFYA, PAK3, ZSCAN23, PXN, UBE2I, TCF7L2, ZSCAN32, RAP2A, ZNF497, GSC2, POLE2, SNAI2, GON7, PARVG, PRKAB1, CFL1, PCSK5, KRT74, S100Z, UBE2D4, RRAS2, GFAP, USH1C, KANK2, NCK2, S100P, STX12, KRT28, TBPL1, PPP1CB, PAX6, MEOX2, GMPPA, CYTH3, UBE2L6, ZNF19, TRIM41, SNRPA, VPS36, RBAK, DYNLT1, JUP, TRAF5, NCF2, TRIM23, CELF4, PAK5, DPYSL2, RARG, KLHL20, SCMH1, GSTM5, PER2, FOXH1, SEPTIN11, CALCOCO2, PRPS1, KRT85, TRIM50, PPP1R16A, SRP14, SNAP25, CASC3, C1QTNF6, SP4, DYNLL1, MAPK6, MTMR9, TEAD1, IFT25, CRYAB, ATOH7, IGF2BP3, RHOXF2, ANKS1A, TARBP2, LIN7A, NME4, UBA7, GTF2H4, TPM3, ZNF85, TNIP3, TNNC1, XIAP, CTIF, NELFCD, TRIM35, TBP, KLHL24, KCNJ5, ZFP41, ABI2, LIN7B, STX1A, ZNF835, CYTH2, PYGM, RYBP, NECAP1, ZBTB8A, ODC1, TEAD2, NKX2-4, TCF21, GCKR, RBFOX2, KRT19, PIAS2, KCNJ2, FMR1, TFDP1, RNF8, CCNI, UBXN7, MTMR7, CREB5, TCF12, PPP1CC, UBE3A, RAB11FIP2, TIAL1, PACSIN2, ZNF436, STK24, PGAM2, HBS1L, TRIP13, ZNF71, SULT2A1, MBD2, ZNF552, NAPB, EBF3, VGLL1, FERD3L, GPN2, PRKACA, LHX4, RGL3, RAD23A, DVL1, SRSF4, CAP2, NRIP1, NEFM, VTA1, KRT16, SRSF3, SEPTIN1, ATP5F1D, CRX, EMD, CLEC1A, STX4, UBE2E2, CDK4, MYD88, TRAF2, CPSF7, BUD23, ZNF547, RNF11, ATP6V1G2, VEZF1, ZNF383, PPP1R8, ARFIP2, SNX6, CFL2, BMF, IMPA1, CDKN2C, TRA2B, MAD1L1, KRT8, NHLH2, RAD23B, RAB3C, EXOSC8, NR1H4, MAPK9, EFS, CNOT3, KLHL12, SFMBT2, CBFA2T2, PGBD1, ABI1, SEPTIN6, ZNF768, CELF5, BIRC7, CAVIN3, ZNF232, MAPK8, CDC42, ZBTB26, ZBTB48, KRT78, LMNB1, MAGOHB, KRT2, KRT18, H3-3B, LIN7C, CDK16, PSMC5, RAN, ZNF408, LSM5, STX2, BAG4, APPL2, ZNF473, ACTN4, CSNK2A1, CNOT6L, ATF2, ZNF629, RAB11A, HEXIM2, S100A7

Column: Table1.XLSX-A_Y2H-SI_PPI_interfaces-Ensembl_2
Caption: Click here for additional data file
Genes (902): PPP6C, DUSP16, HOXD4, FARSA, SH3GLB2, MAD2L1, KRT85, PER1, STX11, TRAF3, SH3RF1, ZNF232, PDHX, SEC23B, HESX1, S100A2, ZNF417, IRX6, ARL16, KRT19, ZNF835, LMO4, MSC, KRT15, PXN, PEX19, DPYSL2, KANK2, HIC2, CDKN1A, ZBTB49, RHOJ, STX6, PBX2, VPS26A, KRT25, ARIH2, ZNF286A, ZKSCAN7, FHL2, SCX, PCBP1, KRT74, ZNF18, SLC3A2, PLEKHG4, VGLL1, ZNF383, STAMBP, PSMC5, DPYSL3, NEFL, ZBTB48, GLMN, TLX3, ZSCAN29, CBFB, TECPR1, SNRPA1, SNX2, PPIL1, APPL1, FXR1, HOXB2, STRN3, GPANK1, RAN, BPGM, PPP3R2, POU6F2, CDC7, DPY30, VGLL4, SMU1, NEUROG1, ZNF620, TRIM5, SH3RF2, LIG4, UBTD2, EIF4A2, CLOCK, UBE2L6, L3MBTL3, HOXC9, PELO, RARG, POP7, CRTC2, PSMB4, XPOT, TARS3, NDUFS3, MPP7, PSMC6, HOXB5, KRT71, RBMX, GGA3, RAC3, UBE2G2, ZNF623, BCL2A1, WASF1, TSPYL1, ATG13, EBF2, ATG4B, BAIAP2, CNOT7, PRKAA2, FBXO4, SH3BP5L, FOXD2, ZSCAN22, ZNF124, PPP1CA, IFIT2, ZNF79, STK3, PRKAR1B, STRN, ARL3, ZSCAN5B, HBG2, DDX6, MAT2A, RABGGTB, PROP1, GTF2H5, TRIM31, CLEC17A, AKAP19, AIMP2, PCGF3, HSPA1B, ZSCAN21, TEN1, GEMIN6, ZBTB10, SNX6, BTBD1, IMPA2, HBM, MID2, PRKAB2, ZNF85, HOXB9, GMPPB, CRYAA, KRT6B, SHD, IRAK4, NFYB, BTBD2, LAMTOR2, NCKIPSD, EPAS1, LSM3, UBE2I, ZNF8, MEIS2, BCL6B, ASCL3, OAZ3, TCF4, LOC102724652, XRCC2, CDK5, SNF8, NEFM, SAT2, MORF4L1, MAD2L1BP, BDNF, POP5, ISG15, CCT2, ZNF526, BOLA1, SEPTIN5, HBZ, STX2, STX4, PPP1CC, SYT2, SH2D4A, KRT72, KRT24, LSM4, ZNF397, HOXA1, DUSP10, PDCD4, PKNOX2, NME1, FOSB, KRT81, ZKSCAN3, PCSK6, ZNF329, GFAP, ZNF837, DPYSL5, BAG6, KEAP1, JUNB, PAK2, PSMC3, TSN, PSENEN, VGLL3, SLA, DSTN, OTUB1, KRT80, AZIN1, CHFR, E2F6, SNX18, RBPMS2, POLE, ZNF121, BMI1, TBX22, BOLA2B, VPS36, ZNF71, RNF115, TAF9, GTF2E2, GABPA, UBTD1, COPS8, ZNF408, GSTM4, HPRT1, TRIM10, ZBTB42, GSTM3, KRT76, DVL3, FBXL2, TPM4, NPAS2, RARA, SNX7, TRIM27, IFT27, ZNF639, PEA15, POGZ, ZBTB8A, TRAPPC5, RPP25, ZNF765, SNAP29, SPDYA, PRKACA, TRAPPC2B, PDLIM7, RNF2, PYGB, NR0B1, DDX39B, NKX1-2, SYTL1, ZNF394, WWP2, GSTA2, RNPS1, SRSF1, SF3B4, LSM6, UBC, FBLIM1, KRT5, TRIM3, ELL2, FXR2, KCNA10, KRT86, MCL1, H2AC8, ANKRD55, PIK3CD, ESRRA, PAFAH1B2, PKIA, INKA1, ZNRF1, PATZ1, FBXL12, KLRG1, PSMD2, CDKN2D, TAX1BP1, RAB4B, NUP62, NUDT21, UVRAG, PCGF2, NOTO, MLPH, PSMD4, MYRIP, PPARG, NAP1L1, MIP, CFL2, CRYBA1, TRIM21, SMAD4, PBX4, PARVA, DDX19B, HBE1, ZNF774, H2BC15, KRT26, TRIM17, MAPKAPK5, NAPB, ATP5F1E, LPAR3, PRMT1, USP12, XRCC6, ZBTB24, KRT6C, ABI2, SP3, COPB1, ASB13, TNNI2, GABARAPL1, AQP1, VPS26B, KPNA1, RAB4A, ZNF449, ID1, TEAD4, EEF1G, CCNI, LHX3, KRT39, RHOXF2, VPS4B, KCNJ15, S100A9, ZNF524, RING1, KLHL2, ZNF34, HNRNPF, SRSF3, PRPSAP1, GTF2A1, KRT13, H4C8, CDK4, KLHL38, PBX1, UBQLN2, SHOX, SNRPF, KRT28, PPP2CA, STX10, RBMY1F, HAND2, RBM47, ZNF202, ZNF648, NFYC, HOOK3, S100A4, EXOSC8, NCK1, DFFB, FBXO27, TRIM38, STX12, HOXD3, MCTS1, BFSP2, CAMK2G, ARPC4, FBXO2, EIF4ENIF1, PSMA6, VCP, SYTL3, GIGYF1, ANKS4B, ACTG1, CNKSR1, GPS1, KRT2, PDE6D, CHMP6, AP1G2, TRIM62, FNTA, BMAL1, TSNARE1, FBXO44, ZBTB12, MAP2K2, BCL6, EDC3, S100A1, VAMP2, LAGE3, CDKN2B, KLHL12, SCAND1, KAT5, SFMBT1, GATAD2A, DCP1A, ZBTB5, LHX2, ISX, ZNF396, MTMR6, CLEC2A, PRPSAP2, KRT20, CALCOCO2, ZSCAN23, HOMER1, PRKRA, ZNF24, POLR1C, CALM2, ZNF581, MIS12, PCLAF, BNIP3, S100A3, PPP1R3B, MYC, ZSCAN30, CKMT1A, ZNF35, CRYBB2, CDKN2C, LAMTOR4, ATF5, FIGLA, PRPS1, ZSCAN9, KRT82, E2F4, ZNF587, PRKAG1, MRPL54, ASCL4, UBB, RNF208, BOLA3, VPS29, KRT4, NKX3-1, INSC, OTP, LDB1, RAD23A, GET4, TEAD1, TRIM50, TRIM69, ZNF69, SGTB, MAPK1, EIF4EBP3, GSTM2, LRSAM1, RYBP, KHDRBS3, CBX1, HNRNPCL1, PPP1CB, CDK18, CDK3, ANAPC13, EIF3F, STX8, SUMO1, IKZF3, GJB2, GCK, SIX1, CEBPG, CALM3, AP3M1, PTP4A2, GINS4, PRDM14, RPP14, ZNF16, SHF, CNOT8, KCNA3, RXRB, HSPB7, DARS1, UBE2E3, MOS, KRT14, KRT40, ARNT2, LHX1, POU2F1, CNOT2, ZFP91, CLEC7A, KRT35, ZNF175, ZNF696, ATP6V1F, KRT1, RXRG, SMAD2, ZBTB9, UBXN2B, SULT1C3, CLEC12A, RBM8A, PUF60, PSMA7, PARD6B, PACSIN3, RNF25, EBNA1BP2, PPP3R1, COPS2, RAB11B, CTNNBIP1, RPH3A, RAB25, CDC26, SKA3, ZNF345, ASH2L, GPSM2, SUV39H1, RNF11, MEIG1, FBP1, CNNM1, MSX2, KRT75, PSMD14, CHMP4A, MAP1LC3C, SF1, ZNF496, PPP4C, KCNJ18, RPS14, HSPA6, STXBP5L, LMNB2, IKZF1, CUL2, HGS, ZSCAN25, SH2B1, PSME2, ZKSCAN4, TRIM59, S100P, KLRC1, STX1A, FOS, HBA2, ZIC1, YAP1, CARD9, CUL5, CAMK2A, NUP58, DNAL4, RPA1, BAG4, CTNNA3, UBE2L3, ZNF655, BOLL, HOXC5, UBA52, NXF3, LDB2, GRB2, KRT3, HOXC8, UBE2M, UBE2D4, ESRRG, FBXO6, ACOT12, CTIF, IMPDH2, TCF24, TFDP1, RASD1, UBE2E2, RGS14, TBX19, PGBD1, UBA2, ARL2, PFKFB3, CAVIN1, CLK3, FNTB, PACSIN1, VENTX, NUP50, ATF2, ZNF165, PPP2R5D, HSPA1A, ZBTB34, KRT6A, VBP1, RGL3, ZNF260, DNAL1, SMAP1, MAGI2, TRAF2, ZNF485, NHLH2, CHN1, POLE3, BCL2L1, ZKSCAN8, KLF15, NELFA, ARFIP1, S100A10, ARHGEF2, ATP6V1E2, UBXN2A, BCL2L11, ZNF575, KRT78, CREB1, KPNA2, SRP9, UBE2D3, TEAD2, ZNF76, ARHGAP22, HYPK, ACD, SYTL5, DAXX, ZNF250, VPS45, HSPA1L, DYNLT3, NUBPL, MAPK7, JUN, LSM7, LIMS1, CAMK2D, KRT77, ZNF792, FBXO17, SPC24, TTC7B, PFKFB1, CLK2, FBXL5, LDHA, ID3, EZH1, PYGL, SNX32, RAB3IL1, RNF125, MAPRE1, CREB5, KPNA3, ZSCAN32, CFL1, IL16, LPXN, RGL1, NXF2, HAND1, UBE2D2, S100Z, SMARCC2, CALM1, LEMD3, KPNA5, FERD3L, MID1, AIMP1, ZBTB1, SKP1, NDUFB7, PCNA, POM121, PRIM1, ELOC, SYTL4, LTV1, KLHL3, XIAP, RCOR3, VAMP5, SEC24D, RFC4, PCYT1A, TXK, GJA5, KCTD10, NAE1, ZNF578, ZSCAN16, AKR7A3, KRT8, MAPRE2, H2AB3, TRAPPC3, ASPSCR1, PFDN2, KRT73, U2AF1, TRA2B, GTF2E1, ZNF580, DPH3, PSMD10, PPP2R1A, ARL15, ZNF319, MORF4L2, SULT1B1, TBX6, JUP, C1QTNF1, TRIM35, VEZF1, CHMP1B, RUNX1, NRAS, SEPTIN1, TCF12, CASP9, TRIM41, VAMP1, HBD, BTBD6, LMX1B, CBFA2T3, DYNLT1, RPRD1A, NGLY1, ZNHIT3, ZSCAN18, STK38L, SFMBT2, S100A14, ZNF138, MTMR9, DRAP1, SNRPE, ARFIP2, NFRKB, KLF1, SRSF8, ZNF483, SH3D19, TNIP1, ZNF17, LSM2, KCTD15, ZNF420, ASF1A, TRIM8, EZH2, PRPH, ZNF438, STX3, ZIM2, ZSCAN12, ANKS6, PKNOX1, TIAL1, PRKAR1A, SMAD3, TXNIP, KRT16, ACY3, TRAPPC2, ZNF564, STX19, RAD23B, BCL2L2, ZNF768, TRIM39, SORBS2, MEOX2, ZBTB6, RAB11FIP2, PSMA1, EXOSC1, STX16, CBX3, GJB1, DYNLT2B, HSD17B11, TRAPPC1, PPP1R2B, FSD2, NCF1, PITX2, KRT79, LOC102724594, IFIT1B, VAMP4, SMN1, ZNF572, ACTN3, RND1, PAK5, BTBD3, KRT38, RAMAC, KRT27, SUMO2, MICALL2, RNF138, EIF4A3, FUBP1, TNNI1, EIF3K, CCND3, ZNF143, ILK, TNPO2, ZBTB4, NPM1, DES, TRA2A, RPH3AL, WDR4, CSNK2B, NEUROD1, BFAR, NOB1, RABIF, MAJIN, DUSP4, UBE2D1, PGRMC2, HNRNPCL2, FBXL14, NONO, RAD9A, HBB, TRMT112, RNF166, SMAD1, RAB3D, ZBTB2, UBE2Z, KRT83, HEXIM1, AP1B1, LMO1, DR1, ZNF764, PDCD6, CAB39, NME7, TAF9B, MTA1, VPS28, KCTD13, BANF1, RNF181, COPS6, EIF2B2, ZNF552, GPN1, RAB3IP, ZNF497, RUVBL2, FOSL1, KPNA4, TRAF6, CTPS1
